Paper: PMC11313149
Source: Rummagene, which extracts columns of genes from supplementary tables. Genes are given as human symbols even where the study used another organism, and not in the table's order.

Column: 12940_2024_1108_MOESM2_ESM.docx-7-Biomarker; 12940_2024_1108_MOESM2_ESM.docx-8-Biomarker
Genes (6): IL18, MMP7, HAVCR1, IL6, MMP2, MMP9
